Paper: PMC7870822 (part 8 of 12)
Source: Rummagene, which extracts columns of genes from supplementary tables. Genes are given as human symbols even where the study used another organism, and not in the table's order.

Column: 41467_2021_21146_MOESM12_ESM.xlsx-Supplemental_Data_File_10-Unnamed_477
Caption: according to analyses using the hypergeometric test (Supplementary Fig. 4a and Supplementary Data Files 8–**10**)  Supplementary Data 10
Genes (14): CFHR4, CYLD, FYN, KCNE1, MAP3K14, MLXIP, MTIF3, MTRR, NHSL3, PDCD1LG2, PRKG2, RAG1, SOCS2, SPP1

Column: 41467_2021_21146_MOESM12_ESM.xlsx-Supplemental_Data_File_10-Unnamed_478
Caption: according to analyses using the hypergeometric test (Supplementary Fig. 4a and Supplementary Data Files 8–**10**)  Supplementary Data 10
Genes (14): CDKN1A, CEBPA, CFHR3, CXCR5, KIF23, KIR2DL1, KIR2DS3, MX1, PTS, RHOBTB2, SOCS3, SREBF2, TNFRSF14, VTI1A

Column: 41467_2021_21146_MOESM12_ESM.xlsx-Supplemental_Data_File_10-Unnamed_479
Caption: according to analyses using the hypergeometric test (Supplementary Fig. 4a and Supplementary Data Files 8–**10**)  Supplementary Data 10
Genes (14): CETP, CSF1, GNA11, IRF4, LETM1, MTHFD1, MUC1, NAT1, NQO1, PKD2, POT1, PSTPIP1, SLC9A3, TIRAP

Column: 41467_2021_21146_MOESM12_ESM.xlsx-Supplemental_Data_File_10-Unnamed_480
Caption: according to analyses using the hypergeometric test (Supplementary Fig. 4a and Supplementary Data Files 8–**10**)  Supplementary Data 10
Genes (14): CCND1, CDKN2C, CP, DEPDC5, EGFR, GLRX, IRF7, LMNB2, MMUT, MYLK, PPT2, PROX1, SLC19A2, ZPBP2

Column: 41467_2021_21146_MOESM12_ESM.xlsx-Supplemental_Data_File_10-Unnamed_481
Caption: according to analyses using the hypergeometric test (Supplementary Fig. 4a and Supplementary Data Files 8–**10**)  Supplementary Data 10
Genes (14): ADIPOQ, ARID2, CBL, CD36, CD83, CPS1, HSPA14, IRS1, KL, LCE3C, LRP8, NPAS2, PRKCA, SEMA3C

Column: 41467_2021_21146_MOESM12_ESM.xlsx-Supplemental_Data_File_10-Unnamed_482
Caption: according to analyses using the hypergeometric test (Supplementary Fig. 4a and Supplementary Data Files 8–**10**)  Supplementary Data 10
Genes (14): BCR, DDAH1, GP6, IKZF1, IQCB1, IRAK2, MAD2L1, MS4A1, P2RX7, PECAM1, PSMA6, SERPINB7, SLC6A3, TMPRSS11B

Column: 41467_2021_21146_MOESM12_ESM.xlsx-Supplemental_Data_File_10-Unnamed_483
Caption: according to analyses using the hypergeometric test (Supplementary Fig. 4a and Supplementary Data Files 8–**10**)  Supplementary Data 10
Genes (14): BAK1, BAX, CAMK1D, CCL2, CSMD1, CYP2E1, FST, GNPDA2, GTF2I, IRF2, MAPKAPK2, MAZ, PON2, UBASH3A

Column: 41467_2021_21146_MOESM12_ESM.xlsx-Supplemental_Data_File_10-Unnamed_484
Caption: according to analyses using the hypergeometric test (Supplementary Fig. 4a and Supplementary Data Files 8–**10**)  Supplementary Data 10
Genes (14): AIF1, ANK1, CCL7, CCR3, FCRL3, IDO1, IGFBP5, KNG1, MAFB, MCFD2, PERP, PTPN1, TIMP2, TREM2

Column: 41467_2021_21146_MOESM12_ESM.xlsx-Supplemental_Data_File_10-Unnamed_485
Caption: according to analyses using the hypergeometric test (Supplementary Fig. 4a and Supplementary Data Files 8–**10**)  Supplementary Data 10
Genes (13): FCAR, FOXO1, GCH1, IL13RA1, KIF1B, LDLR, MCM10, MUC2, NKX2-1, PTPRD, SMARCD1, STX1B, VTCN1

Column: 41467_2021_21146_MOESM12_ESM.xlsx-Supplemental_Data_File_10-Unnamed_486
Caption: according to analyses using the hypergeometric test (Supplementary Fig. 4a and Supplementary Data Files 8–**10**)  Supplementary Data 10
Genes (14): AVPR1A, DAB2IP, GH1, GLCCI1, GNRHR, IL15, IL20, LACTB, LEMD2, LEP, MCM2, MTTP, PTGS1, SMARCD3

Column: 41467_2021_21146_MOESM12_ESM.xlsx-Supplemental_Data_File_10-Unnamed_487
Caption: according to analyses using the hypergeometric test (Supplementary Fig. 4a and Supplementary Data Files 8–**10**)  Supplementary Data 10
Genes (13): CFTR, EDNRB, FCN2, GYS1, IFNA17, IL16, LEPR, MCM3, PON2, PRKAA1, RXRA, STAT5A, TIRAP

Column: 41467_2021_21146_MOESM12_ESM.xlsx-Supplemental_Data_File_10-Unnamed_488
Caption: according to analyses using the hypergeometric test (Supplementary Fig. 4a and Supplementary Data Files 8–**10**)  Supplementary Data 10
Genes (14): ABCF1, ARG2, BSPRY, CHUK, CYBA, DDR1, DPP4, HSD11B1, IL6R, ITGA2B, MCM4, PSMA6, ROS1, SELPLG

Column: 41467_2021_21146_MOESM12_ESM.xlsx-Supplemental_Data_File_10-Unnamed_489
Caption: according to analyses using the hypergeometric test (Supplementary Fig. 4a and Supplementary Data Files 8–**10**)  Supplementary Data 10
Genes (14): ABCF1, BTBD2, CCL13, CXCL13, IL6ST, IRAK4, KCNV2, LMO2, MCM5, OSBPL10, PDZD2, PECAM1, STEAP4, ZNF365

Column: 41467_2021_21146_MOESM12_ESM.xlsx-Supplemental_Data_File_10-Unnamed_490
Caption: according to analyses using the hypergeometric test (Supplementary Fig. 4a and Supplementary Data Files 8–**10**)  Supplementary Data 10
Genes (14): BACH1, BDKRB2, CHUK, CISH, COL1A1, CREBBP, CYSLTR2, FLT4, FOXO3, IL11RA, LTBR, MCM6, PITX2, PTH

Column: 41467_2021_21146_MOESM12_ESM.xlsx-Supplemental_Data_File_10-Unnamed_491
Caption: according to analyses using the hypergeometric test (Supplementary Fig. 4a and Supplementary Data Files 8–**10**)  Supplementary Data 10
Genes (14): APC, CCL26, CCL7, FANCM, FLG, IL2RG, KCNQ1, MELK, MYC, PLAUR, POR, SHMT1, SLC22A12, STAT5A

Column: 41467_2021_21146_MOESM12_ESM.xlsx-Supplemental_Data_File_10-Unnamed_492
Caption: according to analyses using the hypergeometric test (Supplementary Fig. 4a and Supplementary Data Files 8–**10**)  Supplementary Data 10
Genes (14): ALOX5AP, C1QB, F13A1, GALNS, GTF2I, IL17A, MFN2, MYH1, PLCB2, RAD9A, SHBG, SLC26A8, SNCA, TLR9

Column: 41467_2021_21146_MOESM12_ESM.xlsx-Supplemental_Data_File_10-Unnamed_493
Caption: according to analyses using the hypergeometric test (Supplementary Fig. 4a and Supplementary Data Files 8–**10**)  Supplementary Data 10
Genes (14): AKT1, C1QC, CXCL10, FOXP3, FZD6, GRIN3A, MBD4, MLLT10, NCR3, PLCB3, POMC, PROS1, RPGRIP1, RXRG

Column: 41467_2021_21146_MOESM12_ESM.xlsx-Supplemental_Data_File_10-Unnamed_494
Caption: according to analyses using the hypergeometric test (Supplementary Fig. 4a and Supplementary Data Files 8–**10**)  Supplementary Data 10
Genes (14): AMACR, DDAH2, HLA-DOA, HPSE, HTRA1, INS, MAD1L1, MASP1, MNS1, NAT1, PLCB4, PON3, PRKCQ, TRAF5

Column: 41467_2021_21146_MOESM12_ESM.xlsx-Supplemental_Data_File_10-Unnamed_495
Caption: according to analyses using the hypergeometric test (Supplementary Fig. 4a and Supplementary Data Files 8–**10**)  Supplementary Data 10
Genes (14): ABCC10, ACP1, AR, CASP7, CCN2, FGL2, FYN, GCK, HTRA1, MPHOSPH9, NOS1, PLCD1, PMS1, PRKAA1

Column: 41467_2021_21146_MOESM12_ESM.xlsx-Supplemental_Data_File_10-Unnamed_496
Caption: according to analyses using the hypergeometric test (Supplementary Fig. 4a and Supplementary Data Files 8–**10**)  Supplementary Data 10
Genes (14): ATP8B1, CAMKK1, CD40LG, FASTK, FCGR1A, GATA3, ITGAV, MAPK8, MRPL40, PHF11, POLE, RAN, RASGRP1, SOX6

Column: 41467_2021_21146_MOESM12_ESM.xlsx-Supplemental_Data_File_10-Unnamed_497
Caption: according to analyses using the hypergeometric test (Supplementary Fig. 4a and Supplementary Data Files 8–**10**)  Supplementary Data 10
Genes (13): BST2, CARD9, CASP10, CD4, CHAT, FUT2, IL27, IMPDH1, MRPL46, PGR, PTGER4, SLC22A11, SLC45A2

Column: 41467_2021_21146_MOESM12_ESM.xlsx-Supplemental_Data_File_10-Unnamed_498
Caption: according to analyses using the hypergeometric test (Supplementary Fig. 4a and Supplementary Data Files 8–**10**)  Supplementary Data 10
Genes (14): CBX4, CCL22, CCND1, FANCD2, GHSR, GSDMA, IMPDH2, MRPS12, NAT2, NOS2, PLCG1, PRKG1, PTEN, TNFAIP3

Column: 41467_2021_21146_MOESM12_ESM.xlsx-Supplemental_Data_File_10-Unnamed_499
Caption: according to analyses using the hypergeometric test (Supplementary Fig. 4a and Supplementary Data Files 8–**10**)  Supplementary Data 10
Genes (14): ACAT1, APOM, BCR, CXCR2, GC, IKBKE, KIR2DL5A, LACC1, LTA4H, MED12L, MTHFD1, PLCG2, TANK, UCP2

Column: 41467_2021_21146_MOESM12_ESM.xlsx-Supplemental_Data_File_10-Unnamed_500
Caption: according to analyses using the hypergeometric test (Supplementary Fig. 4a and Supplementary Data Files 8–**10**)  Supplementary Data 10
Genes (14): BMP2, CETP, DUOX1, ELN, EVI5, FUT2, ICAM3, IL15, IL5RA, KDM6A, MAPK1, NASP, PTGER1, SLC16A10

Column: 41467_2021_21146_MOESM12_ESM.xlsx-Supplemental_Data_File_10-Unnamed_501
Caption: according to analyses using the hypergeometric test (Supplementary Fig. 4a and Supplementary Data Files 8–**10**)  Supplementary Data 10
Genes (14): BPIFA1, CCR7, CHI3L1, IFNA2, IL27, IL2RA, KLF12, MIF, NEK4, RAC2, SULF2, TERF1, TGFBR2, TIMD4

Column: 41467_2021_21146_MOESM12_ESM.xlsx-Supplemental_Data_File_10-Unnamed_502
Caption: according to analyses using the hypergeometric test (Supplementary Fig. 4a and Supplementary Data Files 8–**10**)  Supplementary Data 10
Genes (14): ADH1B, BCL2A1, CYBB, IDS, KIDINS220, KLRC2, NME1, NQO2, PBRM1, PLEKHG4, PRKCB, TLR8, TNP1, TOMM40

Column: 41467_2021_21146_MOESM12_ESM.xlsx-Supplemental_Data_File_10-Unnamed_503
Caption: according to analyses using the hypergeometric test (Supplementary Fig. 4a and Supplementary Data Files 8–**10**)  Supplementary Data 10
Genes (14): CCND1, CD79B, CNR1, CYP1A2, DPYD, GFAP, GSTA2, HSD11B1, NFKBIL1, NOLC1, PDE1B, PLEK, USP7, WDR12

Column: 41467_2021_21146_MOESM12_ESM.xlsx-Supplemental_Data_File_10-Unnamed_504
Caption: according to analyses using the hypergeometric test (Supplementary Fig. 4a and Supplementary Data Files 8–**10**)  Supplementary Data 10
Genes (14): ATG16L1, BLTP1, BRCC3, C5, CNR2, DICER1, HLA-DOB, IL5, NF1, NUP160, PDGFB, SCARB1, TLR7, XRCC3

Column: 41467_2021_21146_MOESM12_ESM.xlsx-Supplemental_Data_File_10-Unnamed_505
Caption: according to analyses using the hypergeometric test (Supplementary Fig. 4a and Supplementary Data Files 8–**10**)  Supplementary Data 10
Genes (14): AVPR1A, CASP10, CPT1A, FN3K, GDF15, GSTM4, HMGA2, LYPLAL1, NF2, NUP205, ORMDL3, PAK2, PYGM, SLC29A1

Column: 41467_2021_21146_MOESM12_ESM.xlsx-Supplemental_Data_File_10-Unnamed_506
Caption: according to analyses using the hypergeometric test (Supplementary Fig. 4a and Supplementary Data Files 8–**10**)  Supplementary Data 10
Genes (14): BTK, CD44, COL1A1, ERCC6, ETV6, GZMB, IGF2BP2, IKBKE, IL19, NUP43, OCA2, PECAM1, PON3, TRPM7

Column: 41467_2021_21146_MOESM12_ESM.xlsx-Supplemental_Data_File_10-Unnamed_507
Caption: according to analyses using the hypergeometric test (Supplementary Fig. 4a and Supplementary Data Files 8–**10**)  Supplementary Data 10
Genes (14): ATG5, ATXN2, CFHR1, COL3A1, FOLH1, HFE, IL33R, KRT8, NUP98, ORM1, PIK3CA, PLG, RUNX3, SCN2B

Column: 41467_2021_21146_MOESM12_ESM.xlsx-Supplemental_Data_File_10-Unnamed_508
Caption: according to analyses using the hypergeometric test (Supplementary Fig. 4a and Supplementary Data Files 8–**10**)  Supplementary Data 10
Genes (12): ANXA5, CNTN2, COL4A1, HMOX1, HPS1, LIPG, NEUROD1, NUSAP1, PAX2, PIK3CB, PLTP, TSLP

Column: 41467_2021_21146_MOESM12_ESM.xlsx-Supplemental_Data_File_10-Unnamed_509
Caption: according to analyses using the hypergeometric test (Supplementary Fig. 4a and Supplementary Data Files 8–**10**)  Supplementary Data 10
Genes (14): ALOX5, ANXA3, C3, CACNB2, COL4A2, CXCR3, DCK, FOXP3, IDO1, NVL, PDGFRB, PIK3CD, TMCO1, TNFRSF11A

Column: 41467_2021_21146_MOESM12_ESM.xlsx-Supplemental_Data_File_10-Unnamed_510
Caption: according to analyses using the hypergeometric test (Supplementary Fig. 4a and Supplementary Data Files 8–**10**)  Supplementary Data 10
Genes (14): ATR, CD209, CD40, CTNNB1, KIR2DS2, NDC80, OAZ1, OSR1, PIK3R1, POMT1, SAMHD1, SBDS, THADA, TNFSF14

Column: 41467_2021_21146_MOESM12_ESM.xlsx-Supplemental_Data_File_10-Unnamed_511
Caption: according to analyses using the hypergeometric test (Supplementary Fig. 4a and Supplementary Data Files 8–**10**)  Supplementary Data 10
Genes (14): CHIT1, CNR1, GATA3, IL17F, KLRK1, ODC1, PGR, PIK3R2, SELPLG, SERPINA1, SLC45A2, TAP2, UBR3, ZNF311

Column: 41467_2021_21146_MOESM12_ESM.xlsx-Supplemental_Data_File_10-Unnamed_512
Caption: according to analyses using the hypergeometric test (Supplementary Fig. 4a and Supplementary Data Files 8–**10**)  Supplementary Data 10
Genes (14): APOA5, CPNE4, CTSB, CXCR3, ERCC8, FYN, GC, MAP2K4, MICA, OIP5, PKHD1, SETX, STAT5A, UGT1A9

Column: 41467_2021_21146_MOESM12_ESM.xlsx-Supplemental_Data_File_10-Unnamed_513
Caption: according to analyses using the hypergeometric test (Supplementary Fig. 4a and Supplementary Data Files 8–**10**)  Supplementary Data 10
Genes (14): ALDH1L1, CTSH, FOLH1, FTL, GABBR1, IL18BP, MIPEP, NFKB2, PA2G4, PLA2G2A, RBMS3, SMAD3, STAT6, WWOX

Column: 41467_2021_21146_MOESM12_ESM.xlsx-Supplemental_Data_File_10-Unnamed_514
Caption: according to analyses using the hypergeometric test (Supplementary Fig. 4a and Supplementary Data Files 8–**10**)  Supplementary Data 10
Genes (14): ATP6V1B1, EBF1, FUT2, GNL1, IL23R, MLH1, PAIP1, PAX4, PHLDB1, PLA2G4A, SERPINA3, TCN2, TNFSF13B, TRIB1

Column: 41467_2021_21146_MOESM12_ESM.xlsx-Supplemental_Data_File_10-Unnamed_515
Caption: according to analyses using the hypergeometric test (Supplementary Fig. 4a and Supplementary Data Files 8–**10**)  Supplementary Data 10
Genes (14): A2M, ADH1C, ADRB3, ASIP, CDKN1A, LDLRAP1, MERTK, MMP3, MYH6, PAK1IP1, PAX5, PLAT, RXRG, TFPI

Column: 41467_2021_21146_MOESM12_ESM.xlsx-Supplemental_Data_File_10-Unnamed_516
Caption: according to analyses using the hypergeometric test (Supplementary Fig. 4a and Supplementary Data Files 8–**10**)  Supplementary Data 10
Genes (14): B3GNT2, CD200, CDKN1A, CNR2, CYP19A1, HK1, NPY, PCYT2, PTGS1, RECQL, RREB1, TGFBR1, TLR6, XRCC3

Column: 41467_2021_21146_MOESM12_ESM.xlsx-Supplemental_Data_File_10-Unnamed_517
Caption: according to analyses using the hypergeometric test (Supplementary Fig. 4a and Supplementary Data Files 8–**10**)  Supplementary Data 10
Genes (14): ABCG8, BHMT, CASP3, CYP1B1, KIF11, KLF2, LILRB1, MPG, NOD1, PDCD2, RGMA, RYR2, TGFBR2, XIRP1

Column: 41467_2021_21146_MOESM12_ESM.xlsx-Supplemental_Data_File_10-Unnamed_518
Caption: according to analyses using the hypergeometric test (Supplementary Fig. 4a and Supplementary Data Files 8–**10**)  Supplementary Data 10
Genes (13): ADA, CCL11, CRHR1, CXCR1, DTNB, IL5, MCOLN1, PKMYT1, PROS1, RREB1, RYR3, SMAD6, TSPO

Column: 41467_2021_21146_MOESM12_ESM.xlsx-Supplemental_Data_File_10-Unnamed_519
Caption: according to analyses using the hypergeometric test (Supplementary Fig. 4a and Supplementary Data Files 8–**10**)  Supplementary Data 10
Genes (13): ABCC3, BCAT1, EDIL3, EPRS1, IL5RA, NCF2, PIAS3, PNPLA2, POLA2, PSMA3, PTPRG, THBS4, TNFSF10

Column: 41467_2021_21146_MOESM12_ESM.xlsx-Supplemental_Data_File_10-Unnamed_520
Caption: according to analyses using the hypergeometric test (Supplementary Fig. 4a and Supplementary Data Files 8–**10**)  Supplementary Data 10
Genes (14): ABCG2, CD24, CXCR2, IGF1, MERTK, NDUFB3, PIK3CB, POLD2, PPARA, PPP1R13L, SMARCAD1, TLR6, TNFAIP6, TRPV4

Column: 41467_2021_21146_MOESM12_ESM.xlsx-Supplemental_Data_File_10-Unnamed_521
Caption: according to analyses using the hypergeometric test (Supplementary Fig. 4a and Supplementary Data Files 8–**10**)  Supplementary Data 10
Genes (14): ABCG1, ARL11, ATIC, CCL26, LYN, POLE2, POSTN, PPARGC1A, PPT1, PRSS2, RASA1, SMAD3, STXBP5L, TNFSF4

Column: 41467_2021_21146_MOESM12_ESM.xlsx-Supplemental_Data_File_10-Unnamed_522
Caption: according to analyses using the hypergeometric test (Supplementary Fig. 4a and Supplementary Data Files 8–**10**)  Supplementary Data 10
Genes (14): CAT, CD38, FCAR, IGF2BP2, MASP1, MYC, MYH9, NOD1, NOS1, POLG, PSIP1, RBP4, RETN, UCP3

Column: 41467_2021_21146_MOESM12_ESM.xlsx-Supplemental_Data_File_10-Unnamed_523
Caption: according to analyses using the hypergeometric test (Supplementary Fig. 4a and Supplementary Data Files 8–**10**)  Supplementary Data 10
Genes (14): AKR1B1, AZU1, BCL2A1, BMAL1, C4A, CDSN, GRAP2, MSH2, NLRP3, POLR3K, PRNP, SCNN1A, SLC19A2, SULT1E1

Column: 41467_2021_21146_MOESM12_ESM.xlsx-Supplemental_Data_File_10-Unnamed_524
Caption: according to analyses using the hypergeometric test (Supplementary Fig. 4a and Supplementary Data Files 8–**10**)  Supplementary Data 10
Genes (14): ALPK1, APOA5, ARAP1, C4B, CD19, CD1A, CD4, FAS, MSH3, NRG3, POLE4, POMT2, PSTPIP1, RNF213

Column: 41467_2021_21146_MOESM12_ESM.xlsx-Supplemental_Data_File_10-Unnamed_525
Caption: according to analyses using the hypergeometric test (Supplementary Fig. 4a and Supplementary Data Files 8–**10**)  Supplementary Data 10
Genes (14): COL5A2, DMPK, EDA, FLG, IQGAP2, LRRK2, MUC13, NFKBIE, NR4A1, POP5, RPL11, TNFSF18, TRAF5, TRIB3

Column: 41467_2021_21146_MOESM12_ESM.xlsx-Supplemental_Data_File_10-Unnamed_526
Caption: according to analyses using the hypergeometric test (Supplementary Fig. 4a and Supplementary Data Files 8–**10**)  Supplementary Data 10
Genes (14): ABCC2, ATXN10, CAV1, CGA, HSPA1L, IKBKB, IRAK3, MBL2, PPARD, PTGDR, SCNN1A, SDHA, TET2, TNFRSF11A

Column: 41467_2021_21146_MOESM12_ESM.xlsx-Supplemental_Data_File_10-Unnamed_527
Caption: according to analyses using the hypergeometric test (Supplementary Fig. 4a and Supplementary Data Files 8–**10**)  Supplementary Data 10
Genes (14): BAK1, CDKAL1, CHI3L1, CRLF2, DENND1A, HAVCR2, HEXA, IRF3, MEFV, MUC5B, PPAT, PTGER4, RPS24, ZPBP2

Column: 41467_2021_21146_MOESM12_ESM.xlsx-Supplemental_Data_File_10-Unnamed_528
Caption: according to analyses using the hypergeometric test (Supplementary Fig. 4a and Supplementary Data Files 8–**10**)  Supplementary Data 10
Genes (14): APOC1, ARID1A, BANK1, BMP6, CPT1B, JAK2, MYH9, ORAI1, PPIF, PTGFR, RPL35A, TNFSF10, TRAF3IP2, WDHD1

Column: 41467_2021_21146_MOESM12_ESM.xlsx-Supplemental_Data_File_10-Unnamed_529
Caption: according to analyses using the hypergeometric test (Supplementary Fig. 4a and Supplementary Data Files 8–**10**)  Supplementary Data 10
Genes (14): AGTRAP, AKT2, APOL1, CASP9, CDKN2B, EPAS1, MPHOSPH9, MSMB, NISCH, PPP2R1A, PRB1, PRC1, SLC9A3, TIMP3

Column: 41467_2021_21146_MOESM12_ESM.xlsx-Supplemental_Data_File_10-Unnamed_530
Caption: according to analyses using the hypergeometric test (Supplementary Fig. 4a and Supplementary Data Files 8–**10**)  Supplementary Data 10
Genes (14): AICDA, CASP3, CHI3L1, HPS5, KIF21A, LOX, MTF1, NLRP1, POLG, PRPS1, PSEN1, RNASE3, TLR5, TNFAIP3

Column: 41467_2021_21146_MOESM12_ESM.xlsx-Supplemental_Data_File_10-Unnamed_531
Caption: according to analyses using the hypergeometric test (Supplementary Fig. 4a and Supplementary Data Files 8–**10**)  Supplementary Data 10
Genes (14): BMPR1A, F2RL1, GSTA1, IRAK3, MMP13, PRKDC, PSMD11, PSMD9, RIF1, SMAD3, TAC1, TGFBR1, TNFRSF17, VKORC1

Column: 41467_2021_21146_MOESM12_ESM.xlsx-Supplemental_Data_File_10-Unnamed_532
Caption: according to analyses using the hypergeometric test (Supplementary Fig. 4a and Supplementary Data Files 8–**10**)  Supplementary Data 10
Genes (14): ALDH1A1, ARG1, ERAP1, IL7R, LAPTM4B, MAPK1, MCOLN1, PSME3, PTGDS, PTGES2, PTPRJ, SH2D1A, THBD, TIRAP

Column: 41467_2021_21146_MOESM12_ESM.xlsx-Supplemental_Data_File_10-Unnamed_533
Caption: according to analyses using the hypergeometric test (Supplementary Fig. 4a and Supplementary Data Files 8–**10**)  Supplementary Data 10
Genes (14): ALDH2, BCL2L1, BLTP3A, BRAP, CBR3, MAPK8, MC1R, NRM, PNPLA3, PRKAB1, PRMT8, PROC, PSME4, PTEN

Column: 41467_2021_21146_MOESM12_ESM.xlsx-Supplemental_Data_File_10-Unnamed_534
Caption: according to analyses using the hypergeometric test (Supplementary Fig. 4a and Supplementary Data Files 8–**10**)  Supplementary Data 10
Genes (14): BCL2A1, CNBP, FANCA, LPP, MAPK11, PRKCA, PTCH1, PUS1, SLC10A1, SLC22A4, SLC5A11, STEAP4, TAP1, UMOD

Column: 41467_2021_21146_MOESM12_ESM.xlsx-Supplemental_Data_File_10-Unnamed_535
Caption: according to analyses using the hypergeometric test (Supplementary Fig. 4a and Supplementary Data Files 8–**10**)  Supplementary Data 10
Genes (14): ACTN3, AIP, CPB2, CR2, DNASE2, ERCC2, FGL1, MAPK9, OAS3, PIF1, RAD51, RASA1, SLC8A2, SYK

Column: 41467_2021_21146_MOESM12_ESM.xlsx-Supplemental_Data_File_10-Unnamed_536
Caption: according to analyses using the hypergeometric test (Supplementary Fig. 4a and Supplementary Data Files 8–**10**)  Supplementary Data 10
Genes (14): EPO, ERCC5, FLI1, GLIS3, IL22, LPA, MAPK10, MAPK14, MSRA, RANBP1, RB1, SLC6A3, SLC7A1, SLX4

Column: 41467_2021_21146_MOESM12_ESM.xlsx-Supplemental_Data_File_10-Unnamed_537
Caption: according to analyses using the hypergeometric test (Supplementary Fig. 4a and Supplementary Data Files 8–**10**)  Supplementary Data 10
Genes (14): ANO6, BMP2, CCR1, CREBBP, KIF6, MAPK13, NCF2, OAS1, PSEN1, RB1, SLC9A1, TIMELESS, TUBB, XYLT2

Column: 41467_2021_21146_MOESM12_ESM.xlsx-Supplemental_Data_File_10-Unnamed_538
Caption: according to analyses using the hypergeometric test (Supplementary Fig. 4a and Supplementary Data Files 8–**10**)  Supplementary Data 10
Genes (14): ATP2A2, COL1A2, EDNRA, EP300, GSTA4, MTOR, P2RY12, PSTPIP1, RFC2, RGMA, RRAS, SLC19A1, SLC2A1, ZMIZ1

Column: 41467_2021_21146_MOESM12_ESM.xlsx-Supplemental_Data_File_10-Unnamed_539
Caption: according to analyses using the hypergeometric test (Supplementary Fig. 4a and Supplementary Data Files 8–**10**)  Supplementary Data 10
Genes (14): AGER, AURKB, BMPR2, CFB, CHRNA7, EDNRA, FN1, NEIL2, NTHL1, PCSK2, RAD52, RFC3, SLC20A1, TOP2A

Column: 41467_2021_21146_MOESM12_ESM.xlsx-Supplemental_Data_File_10-Unnamed_540
Caption: according to analyses using the hypergeometric test (Supplementary Fig. 4a and Supplementary Data Files 8–**10**)  Supplementary Data 10
Genes (14): ADH1C, BMP4, DUSP1, FANCG, FOS, NTRK1, PBX4, RECQL5, RFC5, S1PR1, SERPINB3, SLC22A1, TNFAIP1, U2AF1

Column: 41467_2021_21146_MOESM12_ESM.xlsx-Supplemental_Data_File_10-Unnamed_541
Caption: according to analyses using the hypergeometric test (Supplementary Fig. 4a and Supplementary Data Files 8–**10**)  Supplementary Data 10
Genes (14): CASP12, CC2D2A, CDC25A, CXCR4, DRD4, EDN1, IGFBP2, LBH, LPAR1, MAPK1, MVK, RGS4, RPL5, STAT4

Column: 41467_2021_21146_MOESM12_ESM.xlsx-Supplemental_Data_File_10-Unnamed_542
Caption: according to analyses using the hypergeometric test (Supplementary Fig. 4a and Supplementary Data Files 8–**10**)  Supplementary Data 10
Genes (14): AKT2, BDNF, CCL1, CLU, DCLRE1A, EGFR, MAP2K1, MASP2, MTNR1B, MYNN, PLA2R1, RPL39L, SPTA1, UNC13D

Column: 41467_2021_21146_MOESM12_ESM.xlsx-Supplemental_Data_File_10-Unnamed_543
Caption: according to analyses using the hypergeometric test (Supplementary Fig. 4a and Supplementary Data Files 8–**10**)  Supplementary Data 10
Genes (14): ATF6, CCL3, EYA4, F7, GSTO2, HTR2A, ITGB2, PPARGC1A, PPP2R1A, PRKDC, RPP30, SLC25A46, SP1, SPTB

Column: 41467_2021_21146_MOESM12_ESM.xlsx-Supplemental_Data_File_10-Unnamed_544
Caption: according to analyses using the hypergeometric test (Supplementary Fig. 4a and Supplementary Data Files 8–**10**)  Supplementary Data 10
Genes (14): CCL4, CDH13, CHRM3, CYP11B2, DGCR8, ETNK1, F12, HPS4, HSPA1A, PTK2B, RRM1, SCAP, SLC22A5, STAT4

Column: 41467_2021_21146_MOESM12_ESM.xlsx-Supplemental_Data_File_10-Unnamed_545
Caption: according to analyses using the hypergeometric test (Supplementary Fig. 4a and Supplementary Data Files 8–**10**)  Supplementary Data 10
Genes (14): BMP7, CACNA2D3, CCL5, CCR1, CCR2, CDK6, CSF3, CX3CR1, FCER1A, MYH15, PIN1, RRM2, TFRC, UCHL1

Column: 41467_2021_21146_MOESM12_ESM.xlsx-Supplemental_Data_File_10-Unnamed_546
Caption: according to analyses using the hypergeometric test (Supplementary Fig. 4a and Supplementary Data Files 8–**10**)  Supplementary Data 10
Genes (14): ARNT, BHMT, C1GALT1, CCL7, CCR7, CFI, CLTC, PALLD, PGRMC2, PPARGC1B, RRS1, SELL, TCN1, TNP2

Column: 41467_2021_21146_MOESM12_ESM.xlsx-Supplemental_Data_File_10-Unnamed_547
Caption: according to analyses using the hypergeometric test (Supplementary Fig. 4a and Supplementary Data Files 8–**10**)  Supplementary Data 10
Genes (13): ADH7, APEX1, BMP7, CREBBP, FKRP, JMY, PDXDC1, PTK2, RAD50, RUVBL1, SCAF1, SELL, UBE2I

Column: 41467_2021_21146_MOESM12_ESM.xlsx-Supplemental_Data_File_10-Unnamed_548
Caption: according to analyses using the hypergeometric test (Supplementary Fig. 4a and Supplementary Data Files 8–**10**)  Supplementary Data 10
Genes (14): AKT1, COL9A2, FSTL4, KIDINS220, KIF21B, KLRD1, PER3, PGRMC1, PZP, SACS, SELPLG, SMPD1, TH, UBE2V1

Column: 41467_2021_21146_MOESM12_ESM.xlsx-Supplemental_Data_File_10-Unnamed_549
Caption: according to analyses using the hypergeometric test (Supplementary Fig. 4a and Supplementary Data Files 8–**10**)  Supplementary Data 10
Genes (13): ABCG8, BCL2, CR1, CYP19A1, FLT1, PF4, PPP1R13L, PRKAA1, PTTG1, RAC1, SCLY, SPTBN2, TAP2

Column: 41467_2021_21146_MOESM12_ESM.xlsx-Supplemental_Data_File_10-Unnamed_550
Caption: according to analyses using the hypergeometric test (Supplementary Fig. 4a and Supplementary Data Files 8–**10**)  Supplementary Data 10
Genes (14): ATF6B, FCER1A, HSD17B3, IFIH1, IL9R, MAP3K14, NGF, PDGFRB, POLR1G, RAC2, RAD51D, RPS19, SEC23IP, SMAD4

Column: 41467_2021_21146_MOESM12_ESM.xlsx-Supplemental_Data_File_10-Unnamed_551
Caption: according to analyses using the hypergeometric test (Supplementary Fig. 4a and Supplementary Data Files 8–**10**)  Supplementary Data 10
Genes (13): CD46, CIITA, CXCL9, CYP3A7, MAPK14, MS4A2, RAD21, RNPC3, SGCG, SH2D1A, SIRT1, SLC2A4, TLR8

Column: 41467_2021_21146_MOESM12_ESM.xlsx-Supplemental_Data_File_10-Unnamed_552
Caption: according to analyses using the hypergeometric test (Supplementary Fig. 4a and Supplementary Data Files 8–**10**)  Supplementary Data 10
Genes (13): CD86, CSF1, CYP19A1, DUOX2, FGFR2, HNF1B, PAX6, PDGFRA, PRKDC, RAD23B, SHCBP1, SLC16A9, SLC2A1

Column: 41467_2021_21146_MOESM12_ESM.xlsx-Supplemental_Data_File_10-Unnamed_553
Caption: according to analyses using the hypergeometric test (Supplementary Fig. 4a and Supplementary Data Files 8–**10**)  Supplementary Data 10
Genes (13): ADRB3, ASAP1, CXCR5, ERBB2, GLUD1, IRF2, MACIR, MYNN, PMCH, RAD51, SKP2, SLC2A2, SPATA13

Column: 41467_2021_21146_MOESM12_ESM.xlsx-Supplemental_Data_File_10-Unnamed_554
Caption: according to analyses using the hypergeometric test (Supplementary Fig. 4a and Supplementary Data Files 8–**10**)  Supplementary Data 10
Genes (13): A2M, BMP2, CD2, DKC1, GHRL, IL12RB1, IL21, KIF6, LAMA1, PML, RAF1, SFTPD, SLC11A2

Column: 41467_2021_21146_MOESM12_ESM.xlsx-Supplemental_Data_File_10-Unnamed_555
Caption: according to analyses using the hypergeometric test (Supplementary Fig. 4a and Supplementary Data Files 8–**10**)  Supplementary Data 10
Genes (13): ACE2, CASP7, CFLAR, ERCC2, FCGR3B, HLA-G, IFNA13, IL12RB2, NIPBL, POLG, SLC19A1, SLC26A6, TRAF5

Column: 41467_2021_21146_MOESM12_ESM.xlsx-Supplemental_Data_File_10-Unnamed_556
Caption: according to analyses using the hypergeometric test (Supplementary Fig. 4a and Supplementary Data Files 8–**10**)  Supplementary Data 10
Genes (13): ACTN4, APOB, CCND1, CD1E, DRD3, F13B, IGF1, IGF1R, PHACTR1, PIGA, SLC1A5, SLC26A9, WNT3

Column: 41467_2021_21146_MOESM12_ESM.xlsx-Supplemental_Data_File_10-Unnamed_557
Caption: according to analyses using the hypergeometric test (Supplementary Fig. 4a and Supplementary Data Files 8–**10**)  Supplementary Data 10
Genes (12): BCL2, CFHR5, DCC, EIF4H, FAAH, FOLH1, GRB10, HSPA2, HTR2A, LRRK2, PIM1, SLC25A10

Column: 41467_2021_21146_MOESM12_ESM.xlsx-Supplemental_Data_File_10-Unnamed_558
Caption: according to analyses using the hypergeometric test (Supplementary Fig. 4a and Supplementary Data Files 8–**10**)  Supplementary Data 10
Genes (13): DDB2, FABP4, GAD2, ICAM4, IGF1, KCND3, MYLIP, PGR, PRR3, REL, SLC25A15, TSPAN15, VIPR2
